Paper: PMC9071396
Gene lists read by software from the paper's tables and supplementary files (Rummagene). Names were converted to human gene symbols, whatever the organism studied; row order is not kept.

Column: profound_asian_subgroup_ms_supplementary_appendix_hyac015.doc-0-Unnamed_0
Caption: the HRRm detected in the Asian subset patients is shown in the Supplementary Appendix (**Table S1**)  Click here for additional data file
Genes (15): ATM, BARD1, BRCA1, BRCA2, BRIP1, CDK12, CHEK1, CHEK2, FANCL, PALB2, PPP2R2A, RAD51B, RAD51C, RAD51D, RAD54L
